Source: Rummagene, which extracts columns of genes from supplementary tables. Genes are given as human symbols even where the study used another organism, and not in the table's order.

Genes (252): PRDM10 JAZF1 IL6R SORCS2 UBQLN4 ACACA PEPD SFXN4 TP53INP1 ARNT UCN NEDD8 CYP20A1 MAPK8IP1 VNN1 ESR2 PDGFB PRKCG VIPR1 MMP8 MRPS34 HAO1 TARS2 MAPKAPK5 IL12B SLC7A11 EPHA4 SELENOP FH LCAT C5 FCGR3A TLR7 NOSIP CYP21A2 CACNA1A TNIP1 PTPRC RPTOR MAPK13 SET GPX5 GPX8 PKD1 MKI67 FANCD2 IFNAR1 ADH1A VTN SLC25A1 ZFAND1 GRM1 CAPN2 BBC3 CANX DMPK MTTP CXCR1 ADSL TNFSF4 GAA KIAA0319L SLC8A1 ACO2 OXTR MAPK12 VDR GRIN1 UBE2D2 FABP1 LANCL1 ALDH3A2 HSPG2 DYRK1A ENC1 CYP4F2 UTRN HPRT1 ATG5 TAT CYB5A RBP4 PIK3C3 KL SORL1 ROCK1 SFTPB KCNT1 DYNC1H1 SCN4B VASP SDC1 KLRK1 WRN CUL1 TFEB C3 CD274 DNM2 CD46 CAMK4 BRAF DNAJC13 PTPA GLA BGLAP PHYH NFU1 CCL11 FIS1 ACTN4 IGF2BP2 HPSE SUMO1 LIN28B GADD45B KCNE2 MECOM NOD2 H3C14 ACAD8 MMD BCR ISG15 TOP1 FMO4 PYCR1 EEF2 DGKQ ABCG2 TLR8 MRAP SIRT6 CYP19A1 CHCHD2 ACTG1 KIT AVP NEFL FRZB CACNA2D1 TACO1 RTN4 CD38 HDAC9 NDUFA13 HAMP SLC7A1 LBR CUL3 SMPD1 CX3CR1 MT-CO3 FADD BSG IKBKG CD28 PGAM5 DUSP19 CCR7 OSM IL11 GDF15 SPARC IL1RAPL2 TEK CFAP410 TALDO1 LYRM4 IL33 AURKA PYCR2 NCF4 PDE4A AREG CPQ TLR6 CDC25C SELENOT GIGYF2 FAAH CIITA CCR5 TTPA FIG4 RARA HK1 CDKN2B ITGB3 SLC4A1 ITGA2 MAP3K1 SLC40A1 PIK3R2 PLD1 GLT8D1 BACH2 DUOX1 TLR5 MUC5AC OTC ENDOG MTA1 PPP5C ABCC3 YBX1 SORD SELENOK BMP4 PKP2 UCN2 MAP3K11 TPPP3 PEX5 EIF2AK4 ATP5PD ADRB3 AQP4 POU5F1 ASPA FECH GADD45G CLIC1 ADAM10 RYR3 PFKM C5AR1 IL16 VEGFC MUC1 MGMT HRH2 RAG2 BCL2A1 CAMKK2 AQP1 YAP1 CXCL2 ALDH3B1 CXCL16 HPX NEK1 DHFR TNFRSF10A FAM120A SIAH1 FYN FOXJ1 ANXA11 TCF7L2 HDAC2 TNFRSF11B
Column: 8432352.f1.docx-1-Gene_Symbol
Caption: The supplementary material for this article can be found in the Supplementary Materials file  Click here for additional data file

Genes (268): UBQLN1 DAXX ELAVL1 HRH1 DECR1 FASN DYSF SCARA3 PPOX FOXM1 BACH1 BDKRB2 CYP2C8 SOX2 MSR1 LPL GLS PIGA TNFRSF10B RCAN1 AHR COX15 ALOX12 TRPV4 EPHX2 MSH2 HNF4A IL23A VCL PPP3CA PTX3 GH1 DNAJB1 MYD88 MYH6 HNF1A FKBP5 NDUFA10 VKORC1L1 TIMP2 GRIN2A SULT1A3 FTL ANGPT2 SERPINF1 H2BC21 JUNB STAT4 F5 B2M ACOX2 HBEGF DEPDC5 SLC11A2 IGF2BP1 MDH2 MSRB3 RUNX2 RAB5A STIP1 APC SLC19A3 DIABLO JAK1 PLAUR CDK4 HK2 FOXO4 FTH1 CTTN DSP NME1 NDRG1 GLS2 GADD45A LAMP1 SCARB1 SCP2 MT-ND6 MAPK7 GSTM5 GZMB VPS13C MMP14 HLA-A NR1H4 PIK3C2A UBQLN2 CD55 PRPH SELL SLC18A2 CASP4 GYG1 PDK1 PPIG GAL UNG ASL PSIP1 TPI1 SCO2 RORA ERO1A CHGA MLYCD CD34 NES XRCC5 CYP3A5 MCU AOX1 IRF5 MDH1 VHL PPIA RNASE3 CYP11A1 GLE1 PNKP ABCC8 EZH2 PKM NDUFA1 SLC25A27 ODC1 TGFA NR1H2 MME PEX11B CAPN3 CCNF FKBP1B IL2RB EDNRB CALB2 SCGB1A1 MICB SMAD2 MUTYH TNFSF11 MAP3K7 SREBF1 PYGM CCK SUMO2 CFI ERBB2 LCK HSPA14 NEIL1 CXCL9 FMR1 PDIA3 STK24 ATR PTGIS CD86 TAF15 GLO1 PDGFRB TRPA1 SFTPD NQO2 PLG LPA TYRP1 BAG3 ERCC8 NOSTRIN RETN VAPB AR GP1BA CHMP2B NDUFS7 GFER ABCC2 TP73 SNCB ITIH4 TBK1 INSR BRCA2 IL2RA RHOD PRKCZ CD69 PRKD2 TPT1 BLOC1S1 RPA1 PLCB1 CYP17A1 BLK C4A XRCC1 COA8 PPARD FMO2 HERPUD1 BCL6 MMP7 GSTM4 NRAS TPM1 AGRN TACR1 IL3 DDC PGK1 RAD51 TPK1 PF4 SPR PML SLC2A4 CCNB1 CTSG DES GSN NCAM1 ZC3H12A ALOX15 LRPPRC LGALS3 CR1 PTPN3 UBC PDLIM4 DDAH1 LGALS1 F8 CDH5 FCGR2B TMEM161A KRT18 BCL2L11 MSN NDUFA9 AKAP9 ADRB1 HSPA6 MYLK XRCC6 NDUFS6 SENP3 HYOU1 RRM2B CDK6 EPX STK4 FGF7 NTF4 CHEK1 ATXN1 UNC13A SOCS1 CFH NR2C2 CYC1 CDH2 ABCA1 CAMK2G SERPINH1 TRAF2 CSK DNAH8
Column: 8432352.f1.docx-1-Gene_Symbol_1
Caption: The supplementary material for this article can be found in the Supplementary Materials file  Click here for additional data file

Genes (267): TLR9 ANK2 C4B IRAK1 GRM5 NDUFS1 CYP2A6 TNFAIP3 PIK3CB GRB2 FCGR2A CYP2B6 CBS TJP1 SESN1 NTRK1 CHUK PSEN2 TUBA1B DRD1 DDAH2 OXA1L EIF2AK1 HGF CD80 PTS CD4 ATF3 OPTN PDYN RB1 ERBB4 ABCC1 VIM CALB1 STUB1 IRF1 AKT2 ANGPT1 CCL4 CCR6 HSPB2 ENO2 SYP ADAMTS13 THBS1 HDAC1 DLG4 MCL1 GJA1 MTR ECE1 NTRK2 SMARCA4 GLUD1 CXCL1 DRD3 NGFR CTSB CHKA SLC17A5 EIF4G1 MRPS14 IFNA1 GAD1 ITGB2 LTA GRIA1 MFN2 PDCD1 HSPA1B FKRP NDUFB9 NDUFS8 ACTN2 EDNRA CCNA2 NRF1 EIF4EBP1 MAP2K6 GFM2 GRN ITGAL IL15 KLF2 QDPR DSPP ALDH3A1 TLR3 TGM2 CHCHD10 NLRP3 ALDH1A1 RELA S100A9 PTPN1 PKLR RAF1 MATR3 LCN2 E2F1 CXCL10 MT-ND4 SDHAF2 SETD2 MBP CEBPB CDKN1B GSS HLA-B BRF2 NTHL1 CXCR4 NLRP1 TNFSF10 H2AX KIF1B GHRL CXCR3 GAP43 ATXN3 ADPRS LPO CCN2 PENK HSP90AB1 IGF1R SMAD4 CST3 DRD4 ACSL4 APOB SCO1 TSC1 EIF2B3 GRIN2B TYMP NTF3 HSD17B10 ELN EPRS1 PPP1R15A BTD MT-ND3 MBL2 ADCY10 ALAD ISCU FLT1 SLC1A1 FDXR BMP2 KCNJ2 ADA PLA2G2A CDK1 SIL1 PECAM1 NAMPT EPAS1 BAD CNTF LTF HMGCL CPOX GSTA2 UCP1 EP300 CD79A CSF2 TYK2 HMGCR RPS6KB1 FGF1 ADAM17 ACTA1 SLPI PVALB PLAT RPS6KA5 SRF MMP3 DHCR24 LYN CFLAR CR2 RNF112 DYNLL1 KLF4 MAP2K7 MT3 FMO1 HBA1 CYP27A1 IL5 AHSP IKBKB ALDH9A1 SOCS3 CAMP PFN1 RXRA ANXA2 PLA2G4A TRAP1 TBP PEX12 NTS IRS1 XIAP STK25 KCNQ1 KRT8 MAPK11 GCLM CASP2 FOXP3 MRPL44 SGK1 ARG2 NAT2 PCNA NOL3 CFTR TRIM21 SETX MYO9A ACE2 BIRC5 EIF2B4 PDGFRL AIF1 ATF2 IFNB1 KCNE1 OPRD1 FCGR3B COX6B1 APAF1 IDO1 CCS STK39 CALM2 DMD KCNMA1 COQ2 IGF2 MTFMT TIA1 NDUFA6 NDUFS2 PRKAB1 ABCB1 MMP13 SLC6A2 DNASE1 SRXN1 BECN1 ACTB PDIA2 CDH1 PLCG1 STK11 LONP1 ELK1 CLEC4A NRG1
Column: 8432352.f1.docx-1-Gene_Symbol_2
Caption: The supplementary material for this article can be found in the Supplementary Materials file  Click here for additional data file

Genes (271): CACNB4 TOR1A ITPR1 MYC CTSD DLST OGDH H6PD BCHE AKR1A1 REN GSTO2 ERCC6 PAH GSTM3 PRKD1 SMAD3 HTR2C TTN PRKG1 TNFRSF1B TPH1 SDHC SERPINA1 S100A8 BRCA1 SERPINA3 IDH1 HTR1A PPIF CASP1 CCL3 MMP1 SST HTT MTHFR ADH5 CD40LG HCRT AMPD1 ECHS1 VIP GPT KCNJ5 MAP2K1 CALR ATP2A2 ACP1 MECP2 OXR1 ITGB1 NDUFAF2 NPM1 FXN ATP13A2 TAC1 EEF1A1 POMC MAP2K3 HTR3A NR3C2 OSER1 CNR1 CD44 PLA2G6 SCN2A ADM OSGIN2 TXNIP CXCL12 POR ATXN2 SIGMAR1 DAPK1 GSTA4 HSP90B1 CHKB LAMP2 TTR GLUD2 ENG EIF4E IL1RN SNCAIP PON3 SLC25A13 MTRFR PGD PTEN CARS2 BACE1 CASP7 ADORA2A G3BP1 OPRM1 NPPA HNRNPA1 SLC25A3 SLC1A2 SYK ACO1 TREM2 P4HB UCP3 EHHADH FGFR1 STAT1 PTK2B DAO CRAT HSD17B4 IL4 ALOX5 H2AC18 CREBBP TUFM PXN UCHL1 HFE NDUFV2 FGF2 TGFB2 MT-CO2 TSFM NFE2L1 GCDH ANG OXT TF NOTCH1 MAP2K4 ACHE IGF2R FASLG PTGS1 TREX1 NAGS CDKN2A MT-ND2 IL18 CACNA1S PTPN11 CDK5 TGFBR2 TRPV1 ADRB2 TGFB3 DNMT1 EGR1 SLC5A7 MAPKAPK3 AOC3 BAK1 GSTO1 MRPS16 MT-ND5 SDHAF1 DCTN1 AKR1B1 TIMP1 CYP2C9 TGFBR1 SCN4A TSPO MET GLUL GSK3B PLA2G7 SNTA1 DRD5 EPHX1 RAC2 MRPS22 SIRT2 TRMT10C ADCYAP1 GSTM2 GLRX TFAM IAPP CSF1 GSTA1 SUOX HMOX2 DLD UBE2L3 DBH CRHR1 GCLC PTPN22 ENO1 CRYAA SLC18A3 JAK2 CALM3 PRKCD IREB2 NCF1 PIK3R1 MAP2 EIF2AK2 DNM1L HLA-DRA ELANE SIRT3 VARS2 FMO3 AGTR1 NFKBIA CPT1B UGT1A1 IDH2 CD40 BCL2L1 IL1R1 KRIT1 EPHA3 NEFH CCL5 TXNRD2 TECRL CYP11B2 CDK2 TSC2 PLAU ETS1 KRAS SGCB A2M CSF3 NPPB CDC42 ITGAM TFRC GLRX2 KCNH2 MIF GPX4 CS PRODH HSPA9 VDAC1 ADH1C GPX7 CYB5R3 IL17A SESN2 ERN1 S100B FUS PRDX4 GNAS MGST1 COL2A1 PTK2 HLA-DRB1 CD36 NR4A2 FN1 APOH PNPT1 GPX2 PRKCB F3 NGB CYP2C19 REST PRKCA DUSP1 UCP2 OPA1
Column: 8432352.f1.docx-1-Gene_Symbol_3
Caption: The supplementary material for this article can be found in the Supplementary Materials file  Click here for additional data file

Genes (276): PINK1 ETFB LEP MAPK8 PRDX6 RPS27A HTR2A LRRK2 MYH7 PRDX2 CDKN1A KDR GTPBP3 LOX ATF4 ACADM CCL2 PSEN1 CPT2 SDHD EPO EIF2AK3 HSPB1 EGFR CP NOS3 SELE HSPD1 SLC6A3 OSGIN1 PRDX3 COX5A NFE2L2 ACE THBD SLC2A1 CLU EIF2S1 ACADVL BDNF SOD1 GPX3 CALM1 PIK3CG TYR NDUFA12 CYCS ASS1 HSPA1A CREB1 ANXA5 TERT ALDH2 CYP2D6 NQO1 GSTT1 GSTM1 HMOX1 NOX4 MT-ND1 GFM1 CYBB CYP2E1 SDHB FARS2 INS PC ACOX1 CASQ2 CYP1A1 MAPT CAT APP SRC MSRA PON2 GCH1 AGER ACADS NUDT1 IFNG NDUFS4 MTOR CYP3A4 RYR1 IL2 NCF2 GFAP SERPINE1 GGT1 PPARG COMT IL1B MAOA TP53 MAPKAPK2 AARS2 HRAS ACADL SP1 PDE5A HSPA5 NGF HMGB1 ELAC2 SNAP25 SLC6A4 XBP1 MAOB MMP2 EGF LDLR NOS1 FOS PRKAA2 SLC25A4 MAPK14 CHAT PPARGC1A NDUFS3 HBG2 PRKN PRDX5 BAX MT-CYB ATF6 JUN SLC1A3 HADHA XDH MT-CO1 CYP1A2 ATM KNG1 ADIPOQ MAPK9 TH LMNA SQSTM1 MAP3K5 HADHB PDHA1 MDM2 EDN1 SOD3 CTNNB1 POLG BCL2 PARP1 NOX1 CYP1B1 HTRA2 RYR2 PON1 GSTP1 ETFDH BLVRB HSPA4 IL1A CASP9 MMP9 APOE MAPK3 ICAM1 ALB MT-ATP6 CRH NDUFB8 PTGS2 TLR4 TRPM2 TPO IGF1 BMP6 PRDX1 G6PD MAPK10 DRD2 NFKB1 SOD2 VCAM1 CPT1A F2 NOS1AP SPP1 CAV3 GAPDH SIRT1 HSF1 APEX1 CXCL8 C1QBP CDKN3 NPY CAV1 TNFRSF1A ATP5F1A FOXO3 PPARA SELENON FAS MAPK1 SNCA HADH PIK3CA SELP HSP90AA1 TXN DDIT3 CYGB TXNRD1 STAT3 NR3C1 MSRB1 MB CCND1 CASP8 AIFM1 ACAD9 CACNA1C NDUFV1 PRKAA1 TGFB1 RAC1 NOS2 CASP3 ETFA IL13 GPX1 MTO1 AGT TNF PARK7 VCP HIF1A MSRB2 ESR1 CRP MPO VWF SLC25A20 PRL ABL1 HP IL10 IL6 SCN5A SHC1 TXN2 GBA1 OLR1 VEGFA HSPA8 OGG1 OXSR1 CYBA TARDBP HBB GDNF APOA1 CALCA RHOA ABCD1 AKT1 ARG1 SLC22A5 SDHA GSR FOXO1 KEAP1 CTLA4 PRNP CRYAB C9orf72 TRDN TLR2
Column: 8432352.f1.docx-1-Gene_Symbol_4
Caption: The supplementary material for this article can be found in the Supplementary Materials file  Click here for additional data file

Paper: PMC9213160
